Source: Rummagene, which extracts columns of genes from supplementary tables. Genes are given as human symbols even where the study used another organism, and not in the table's order.

Genes (6): CLIC1, GPANK1, C6orf47, BAG6, MSH5, PRB3
Column: jm400879w.nxml--S_1
Caption: all of the glycopeptides shared the same message segment, YtGFL∼, used in previously published studies.2**1**  Peptide/Glycopeptide SequencesaG1G2G3G4G5G6G7

Paper: PMC3983389
